Paper: PMC12661246
Source: Rummagene, which extracts columns of genes from supplementary tables. Genes are given as human symbols even where the study used another organism, and not in the table's order.

Column: APJCP-26-8-2929.nxml-Table_1-Gene
Genes (12): DYNC1I1, FLNC, HDAC1, HSPA6, NQO1, SLC6A8, SND1, SRXN1, TRPC1, TUBB2A, TXN, TXNRD1
